Paper: PMC6352405 (part 1 of 2)
Gene lists read by software from the paper's tables and supplementary files (Rummagene). Names were converted to human gene symbols, whatever the organism studied; row order is not kept.

Column: annrheumdis-2018-213882supp008.xlsx-Sheet1-Emsembl_ID
Genes (2082): GPSM1, STX16, ICA1L, RRP12, WNT16, PRKACA, CHKA, COL4A5, LOXL4, AK8, MRPL33, CAPS, RNF125, PSMD1, ZDHHC14, GABARAPL1, SPINT1, SORBS2, ZNF665, FCGR2A, SERPING1, BACH1, ATF6B, MFSD2A, RHPN2, ITGA5, CERS1, SSBP3, ADCYAP1R1, CTTN, SNTB1, GORASP1, PAQR8, LARP6, LINGO4, MYOC, SLC5A9, CSF1R, PREX1, CACUL1, PTPRD, ERO1A, MAPK11, ENOX1, UCMA, EPHB3, COG1, HYOU1, DNM1, MATN4, VWDE, MAP1B, GLRB, ENPP1, RAB3IP, ATOH8, OBSL1, DUSP2, AKR1C1, RASGEF1B, TJP1, SEMA4B, AR, PRDM1, HTRA3, LPCAT2, GNAI1, ASPM, CLMN, ADTRP, RGMA, ADAMTS5, CD8B2, GGT1, ACP6, CDC42EP4, SLC2A6, SLC16A3, RABL2A, LURAP1L, MYO5C, PREP, ZNF474, FAM53B, PABIR3, PLEKHA1, TAB1, ZNF267, SKA1, RRM2, NIPAL2, GPX8, ADORA1, GDI1, TGFBR1, ESPL1, AMTN, SCN4B, ACSF2, BOC, PPP4R4, CHST6, S100A3, PTGER3, TMTC1, PTGS2, GNA13, LIMA1, HHAT, TRIM9, SLC2A1, CRACD, ERBB4, GPC6, CAMKK1, ESR1, HOXB2, SLC27A2, TMEM42, NR1D1, ZNF622, FXYD6, ALDH3B1, GEN1, KLHL25, SHISA3, NEDD9, WHAMM, GLRX3, GDF7, GPC5, TUBB2B, GSTM5, PCDHB7, WWOX, EPHB6, S100A2, SYT17, CD55, CLDN15, PLD1, ZFHX2, PPP2R5A, LHFPL2, AGAP3, EYA4, COL6A1, TIMMDC1, OSTM1, BHLHE40, RSL1D1, SEMA3C, NPTX2, HHIP, PACSIN2, OSTF1, FADS2, VSTM4, RPL39L, ZMYM3, TMEM176B, ACVR1, RETREG2, C3orf70, BTN3A3, DEPDC1, ADAMTS1, CRTAC1, ITGA3, IQCK, KLLN, TMEM25, TSC22D1, AGPS, FBLN1, LOXL2, SLC29A3, NUDT11, RAB3IL1, PTTG1IP, FGF14, MTHFD1L, VGLL4, NUDCD3, EXOC7, VIT, ANKRD27, ADGRL2, DLG1, ZBED3, MYORG, GPT2, AOC2, FAM20A, USP43, TNR, PRMT5, PITRM1, KIF1A, ZNF740, ATP6V0A2, PDK3, UQCRQ, ABCA4, BMAL2, RDH10, SSBP2, PNP, SMURF2, DOCK5, DKK3, TTK, SLPI, ZBED8, AGPAT5, ZNF114, LGI4, FCGBP, RTN2, MACROH2A1, DNAJC22, CBX7, NAPG, CALCOCO1, ZSWIM1, DOK1, GBP3, OLFM1, SERPINE2, TNNI2, RAB15, HOXA3, MMS22L, PALM, CORO2B, HMGA2, MORN4, PCDHB12, COL5A1, L3MBTL4, TRIM69, XPO6, KCNK15, POLDIP3, TSHZ1, IL34, KY, TLE5, TSC22D3, MIEN1, CA5B, PXDN, C11orf71, KLF9, ITGB4, DNAI1, CYFIP2, H6PD, PCOLCE2, SHISA9, GLIS3, AKR1B1, SUSD3, OTULIN, OMD, PALD1, MFSD6, UGP2, C17orf113, PLCG1, VMO1, ELOVL4, GINS3, MED9, FBXO6, ST3GAL6, ACKR3, FAT3, FAM167B, HOXA5, KPNA7, ANKLE2, FBXO33, USP13, CENPK, CAPN6, WNT5B, DAPK2, AQP7, ALDH1L2, TOM1L1, COL25A1, RHBDL3, PDZK1IP1, PPARG, MYO19, JADE1, PLCG2, SORL1, CYSLTR1, ZNF135, AQP3, CYP39A1, ISM2, KCNQ5, COL9A1, FAM110D, SYTL4, ZNF365, TCEAL5, MEDAG, TBX4, PAPSS2, GTF3A, DHRS13, MPP7, CNN2, ABHD2, GPX3, NME4, TIMELESS, RAI1, CHRD, SLC6A16, MTSS2, AQP7B, CKAP2L, TM7SF3, XPR1, CITED4, CBX8, HBA1, DPYSL2, HINT3, ZFYVE28, GAREM1, OSBPL1A, MCUB, TGFA, IL11RA, LRIG3, CDON, TEAD2, GASK1B, NTF3, NFRKB, FIBIN, CDNF, KDM7A, SH3KBP1, ACOT7, DCC, GRIK5, MISO1, HDAC11, COL16A1, GPR158, DCAF4, MERTK, PRKRA, KLHDC4, PLOD2, SPRED2, DSG3, MED29, SH3RF2, MYO3A, TRAF4, EXTL1, LRATD2, BCL2L1, SPTSSB, LPIN2, SH2B1, SLC22A4, TNFRSF21, NXNL2, CITED2, LTO1, SORBS1, STAT5B, UAP1, TRPS1, LRP12, COXFA4L3, ARHGAP11A, MINPP1, PITPNM3, STK32B, LOXL3, RRAGA, IGFBP4, LRRC8E, PUM3, APOL2, ROR1, TIPE3, NOL4L, KIT, PDLIM1, PCTP, PIR, TMEM47, PHTF1, NFIL3, SERHL2, GALNT13, PHLDB3, TBC1D9, C11orf24, SEPTIN4, CHDH, CCDC71, CRYL1, FXYD3, KCNT2, CHL1, MID2, CENPF, TBX3, NFYC, ADAM11, GREM1, CRY1, SQLE, LANCL3, USP2, FBXO25, SHROOM4, TSC22D4, F5, IGDCC4, TREM1, JCAD, KREMEN1, NOTUM, DUSP10, FKBP11, P2RX6, MCOLN3, CISD2, TLE2, TCF7L2, APEH, TMEM200A, MAOB, TNFRSF19, FGD4, TMT1A, MARK3, H2AZ1, SELENOK, OSBPL3, TMEM37, H4C3, MTHFR, CYP4V2, ADCY3, ITGAV, ERICH2, NBAS, STK39, CDO1, POPDC1, FMOD, CNKSR3, BIRC7, FDPS, FRMD4B, ALDH1L1, CDK5RAP2, PRKX, VWC2, SEMA4D, PID1, SLC1A5, PRKG1, CRTAP, ARHGAP9, PPP1R13B, KDELR2, MAP1LC3B, RCAN1, PLEKHA2, CENPP, CDKN2B, UROC1, SYN3, KCNK5, RETREG1, LRRFIP2, MAF, KDM3A, IWS1, LRRC1, NOG, NEK11, SARDH, TTC9, ADAMTS17, MTX1, VCAN, RHOJ, ATP6AP2, CFB, PAQR9, MSLN, FITM2, SESN3, HYKK, FDFT1, MSR1, GALNT7, KIF5A, CHAD, ZBTB21, DLG2, MDFI, MTMR2, SLC22A23, RIN1, SMO, ADSS2, FUT4, RGS4, RPS6KA3, ABHD4, GPR88, TNS2, SH3BP4, RPS10, IL11, CYP8B1, PARP10, COLGALT2, COL7A1, HEBP1, NMI, CRISPLD1, ZFP36L1, PDGFA, APBB2, NOS2, ADRA2C, DIRAS1, C3orf52, RAB40B, CLIC6, SORCS2, PRDX1, EVL, MANSC1, STMP1, ADIPOR1, SETBP1, ZDHHC9, ANXA8L1, CLCF1, PHC2, B4GALT2, PTGES, LOC400499, ADGRG2, DKKL1, KRABD3, GPRASP2, ACSS1, HSD3B7, ADGRV1, H2BC11, ZFP36L2, MYO7A, UBE2Q2, FRZB, STAC2, DHCR24, TRIM36, DERL1, DLX5, RTL10, ANO1, SPP1, PTGR3, UCN2, NRIP2, ARHGEF16, TBC1D4, PCOLCE, AREL1, BMPR1B, FAM149A, PGR, NHERF1, MYD88, ZNF703, FAM167A, KIF21A, LRP4, NCAPG, C2orf72, ADD3, ASB16, BECN1, AUP1, HK1, CD40, MON1A, ZNF397, DNMBP, SGMS2, ALDH7A1, FLG, COLEC12, PINLYP, EVX1, ALX4, AMOTL1, C4B, GJA5, HOMER2, ATP6V0B, MTSS1, PRR29, KBTBD11, HMGA1, STC2, ATRNL1, ARAP2, FOXO6, PHKG1, CXCL16, CHD3, DUSP5, AMD1, RASAL2, SGSM1, NAV1, INHBA, LYVE1, ATP5F1E, CDAN1, SPSB4, KLF17, UPP1, MXRA5, DUSP15, CHD9NB, NLGN1, TLR6, LBX2, BBS12, CIMIP2C, IQCE, CHST13, SLC39A14, GEM, RTCA, ASPN, BZW2, CES1, GAS1, PGM2L1, BCAM, CHD9, GGTA1, AJUBA, UGGT1, FCGRT, CMYA5, TNFRSF10D, MARCHF2, TMEM192, CCNE1, COL9A2, SMURF1, KALRN, SIDT2, H2AC12, ALPK2, KNL1, ULBP1, HDAC9, MYH10, ATP1B1, TMEM185A, RPH3AL, SERPINB9, SWAP70, TCF7L1, CAMK2G, ZNF263, JAM2, GBP4, TBL1X, RFLNB, PVR, HIVEP1, TACSTD2, FAM180B, GALNT16, ANOS1, SLC7A5, TSPAN2, MYBL2, PLEKHO2, CCDC74B, PACSIN1, PCDH1, PTPN3, ZNF862, HHIPL2, DYSF, ADGRG1, SLC44A2, FCMR, MUC12, CDYL2, VSIG10, ENDOD1, TLE6, SNCG, SLC6A6, MEI1, RASGEF1A, HTRA1, LAMC2, GAB1, STARD4, CPVL, CDC6, MAPKAPK3, RALGDS, ATP8A1, SHMT1, C22orf39, TNP1, FOXM1, NRTN, CUX1, VCL, ECHDC3, ULBP2, VANGL1, MRNIP, SLC1A1, MYO10, ZNF324B, MARS1, NSMCE3, AQP6, SLC22A5, SMIM32, RNF150, CNTNAP1, TMTC2, CRIM1, APLN, RAD51AP2, ROM1, YWHAG, THBS3, ADD1, FHL2, SACK1G, SLC39A11, RASL12, CCND2, ITGBL1, DUSP14, SIPA1L2, TMEM63B, IQGAP3, ADCY4, APOD, MAP7D3, RASSF4, SEZ6L2, SCIN, SMOX, TIAM1, EDIL3, ZSCAN21, SCNN1A, CYGB, PTTG1, PLCD3, BIRC2, PPP3CC, CPT1C, DHRS3, MXD1, AK1, CORO1C, ENTPD4, DCAKD, SOX15, RNF185, SEMA4F, NMT2, TRPC4AP, STX1A, FZD9, FAXDC2, CDK8, MYOM3, NEO1, TMOD1, HERC5, PALMD, KCNH1, DSC3, EPB41L1, PCDHB16, SGIP1, NOVA1, PRPF6, NXPE4, HSPB8, CISH, UPK1B, CDK6, SLC35E4, HHIPL1, FN1, CFHR1, BTN3A2, SRRM1, C1QB, PCSK5, AMIGO1, TIMM22, PON3, MEIOSIN, CDH19, CCDC152, SLC2A5, ADAP2, PTPRE, DHDDS, C2CD2, TMEM204, MXRA7, VMA22, STX1B, KIF20A, ACOT9, ITSN1, GPM6A, SURF4, DUSP4, RELN, DENND2D, MPPED2, CRTC3, BEST4, GJA1, NFIA, RIMBP2, R3HDML, NAP1L2, MSL3, PTPRJ, PLPP3, SHCBP1, S1PR3, PPM1J, ARHGEF2, TRIM29, GMNN, ADAM12, COL27A1, TSKU, RFX2, EOLA1, RPS6KA1, TPBG, DENND2B, ARAP3, MMGT1, PPP1R1C, NECTIN4, GPRC5A, CLXN, KRT17, LIMD1, HLA-B, BCL6, SNAI2, CCZ1, HOXA11, FSTL3, GDE1, TESC, KHDC4, PHYHD1, PERP, EVI5, ILKAP, MYO6, DSG2, GYG2, CCDC80, DTX4, RALGAPA2, BTBD16, VAT1, ABCA13, ETV4, UQCC2, THSD7A, PTPRZ1, SLC13A3, VKORC1L1, STON2, HLA-C, PDE8A, MAP9, TFPI2, EGFR, MYH7B, LRIG1, TMED4, KRT16, SVEP1, KCNK17, MYOZ3, LDHD, GNPNAT1, APOL3, TUSC3, SOX13, ODAM, MPP3, POLR2L, DNAJB11, ALS2CL, CEP72, FAP, ANK3, PRDM16, TNFAIP6, ICAM1, MAP3K5, MYZAP, GNAQ, CDH10, GALNT12, COL19A1, RAB23, GARS1, TMED2, CPXM2, WDR6, DOC2B, NCMAP, SLC35B1, NINJ1, TSPYL4, NFAM1, HLA-DMB, DHCR7, PLEKHB2, OPLAH, P3H2, P4HA3, KIF3B, IL17RB, MKNK2, TRAF1, MICA, PTGS1, SLC46A1, SLCO2A1, MAGED1, ADARB2, GDF10, FOSL2, TRIM27, ARSI, NRP2, BMP3, FARP1, CIZ1, SHF, IVD, CACNA1A, PCDHB6, ADAT1, SPOCK3, LDLRAD4, CCDC85A, STEAP3, CCDC6, RABGGTB, RNF152, CARS1, GGA2, CDT1, BLTP3B, CTNNA1, TNFSF10, ASNS, MRC1, PLAAT5, FTL, RASA3, SKIL, CCN5, ACBD4, ERFE, BEND7, KAT2B, CFH, FAM163A, SYT13, GRIN2C, REM1, FZD10, IGFBP7, SEPTIN5, GABARAPL2, LRFN5, BMP6, SCARA3, SLC26A6, INS-IGF2, ZNF438, SPC24, SLC16A10, CNTFR, EPRS1, KIF13B, HIF3A, TNFRSF14, ST6GALNAC5, PDGFC, OSTC, FN3KRP, FOXF1, FGF1, BEX2, ANKRD28, GALNT10, SERPINE1, NRCAM, FYRD1, AJAP1, FZD6, ROBO2, PELI1, TTC38, ANGPTL4, S100A6, SCD, MRPL17, PEBP4, SLC26A4, DACT3, CACNA2D2, MED28, PPP2R3A, CRACDL, BZW1, EPHX1, NT5E, ARHGEF4, SPRED3, COL14A1, TCEAL2, CD79B, SLC38A5, SCARF2, STMN1, FLOT2, BEX3, KCNMB4, ZCCHC3, EIF4E2, RARRES1, TRIB2, EIF4G1, GSTZ1, TMEM59L, STAT6, SLC20A1, RXRA, KLRD1, SLC15A3, ABCC8, SNX30, SMARCD2, GADD45B, PAX1, ID3, BPHL, PRR16, GFRA2, LIMCH1, CRLF1, VDR, TNFRSF4, SH3BP1, TPI1, COX17, VHL, DCT, RPN1, TEX22, SRPK3, SHC4, CTTNBP2, PRRG4, CDC50B, PDZRN4, LPCAT3, OSBPL10, ENTPD7, PDK2, GATM, TFDP2, IER5L, UHRF1, FMN1, CPM, AKR1C2, SYNE3, CD7, BLOC1S2, TENM3, TMEM80, MTURN, PTPRS, MX1, GRK3, PDE7A, DDX27, DSTN, APLP1, TMEM154, IMPG2, TNFRSF12A, LDOC1, COQ8A, POLR3A, TRANK1, C4A, AADAT, PRX, MPV17L, TPD52L1, WSCD2, FHDC1, C2CD4D, TAPBPL, OBSCN, CYS1, PRKCA, RASD1, S1PR2, SPAAR, PTK2, ETS2, MAP3K2, GRIP1, SLC43A1, TMEM100, SNX7, PLD3, NDNF, CD109, C1QTNF3, PGAM1, ZFP36, DSP, PAPPA, FGL2, SUFU, AKAP1, GPRIN3, TMEM8B, PHF1, PHACTR2, TMEM54, ABCD2, BLTP2, TNFRSF11B, ADPRH, CHD1L, ARHGAP29, PGAM4, MYCBPAP, SLC41A3, ATP1B2, LAMB3, TGFBI, SGMS1, XPC, NNAT, TCN2, SDC3, SUSD1, PARM1, KIF23, TBC1D20, KCNN4, RGCC, TBC1D22B, CRB1, MAN1C1, RNF43, HEY2, HMMR, PFKP, ANLN, RIMS2, DOCK9, FGFR2, PIMREG, COL11A2, ARHGAP21, RABIF, NPTXR, CYP4F22, SIGLEC1, INTS3, SLC43A2, WNK2, CDH6, SNX10, PPP1R1B, GRINA, AXIN2, ACADL, ZDHHC13, MNS1, CYP27C1, VGLL3, CMBL, RBM44, CAMK2N2, STEAP4, FGF18, BOLA3, HM13, H2BC5, KIF12, IPPK, ATP1A1, FN3K, ARHGEF26, SLC16A5, GLUD1, CATSPERT, UBE2S, PDE4D, POSTN, NDRG2, AEN, ARF6, QRICH2, MAGI3, RND1, TFG, RARRES2, TNFSF13, EIF2D, LRRC8C, MCM10, CCL20, HLA-A, BACH2, SYT11, CALU, BTN3A1, SLC12A6, TMEM164, ARHGEF3, GPR27, HESX1, C4BPA, ORMDL2, IGFBP3, PRIMA1, B3GNT2, ITPR1, USP47, CACHD1, BPNT2, WDR1, AZIN2, PDE8B, SRPRB, WIF1, HBB, SEMA4G, TCEA3, PIK3AP1, DIAPH3, SGSH, ATOSB, CALB2, CYP4F11, TARS1, TYRO3, HSD17B14, E2F1, C10orf105, CD24, SREK1IP1, MTMR7, ETNPPL, DIXDC1, MAP7, MMP28, SLC30A1, RCOR2, SPINT2, ZNF469, B3GNT5, DDHD1, ZNF641, CYP11A1, SAA1, BAMBI, AFF2, PIPOX, SELENOP, DRC1, DST, CD14, TRPV1, DUSP18, EMP1, PCNA, PRKAR2B, BMPER, PKIG, RIPK2, HMGCLL1, ELOVL5, NHLRC4, TMEM176A, CDK1, HELLS, EFL1, SLC50A1, CD4, PSAT1, SLC24A3, KIAA0040, FAM78B, SGK1, RNF19B, HUS1, ERGIC1, CEP15, PGM1, GBP1, CHADL, NFATC2, MT1H, IER3, PHF12, DVL2, PROCR, DEFB1, PTEN, F11R, ZNF385C, NCF2, UGDH, MSANTD3, IGF1, FAM89B, GAS6, MAFB, ACKR2, HS6ST3, FOLR2, MAB21L2, ARHGEF37, MSX2, ARFGEF3, XKR8, GPRC5B, CCND1, INPP5A, NAAA, AGFG2, TTC34, NKX2-5, ST8SIA1, SMAD7, CLDN23, PTPRK, TMEM65, OPHN1, PDE3B, ATG9A, ILDR2, C8orf89, CD74, TRABD2B, PLEKHB1, NUF2, PLCB4, TUB, SSTR2, TMPRSS4, PHLDA2, UBASH3B, GLI1, CYTL1, IL31RA, SLC30A5, AKAP13, TRPV2, CHST14, WNT7B, TMEM165, PITX1, TCFL5, TNC, SERTAD4, SDC2, UAP1L1, FBXO7, XPNPEP1, ATP1B3, RAB29, TLE4, SELENOI, DIDO1, ISM1, NKAPL, WWP2, PKN3, ZNF385B, DENND2C, MMP3, MSRB1, DACT1, FOSL1, WNT11, MANF, NPC1L1, S100A4, FZD5, AACS, EZR, IGFBP1, COMP, DHX58, KIF4A, DENND3, USH1C, FMO2, DNAJC12, SLC26A2, DLG3, GLP2R, FYB1, SRPRA, SLC7A2, SLC2A12, SHISAL2B, ARG2, MSMO1, SYN1, COCH, DSC2, SRPX2, ITGB1BP1, SPECC1, NTHL1, GRIK3, CPAMD8, SLC16A7, SEC61A1, OCIAD2, NELL1, CAV1, MYO9B, DAAM2, SQSTM1, PDP2, ZNF648, CSGALNACT1, MORC4, FNIP2, BDNF, EDEM2, ACAN, CXorf38, YIF1A, PLAT, PLAAT4, SPTLC2, CLIC3, TSEN15, BEX5, LEPROTL1, IBTK, TSPYL1, COL6A3, STK38L, SFXN2, GLI2, SPTBN5, BMP1, GEMIN4, CD58, BPGM, FLVCR2, SLC29A1, CDHR1, CYB5R2, HLA-E, RPS6KA5, GDF6, ADAMTSL4, CTPS1, EDEM1, FBLN7, FGFR4, BFSP1, PDE7B, PIM1, LRP5, FOCAD, LSP1, OSBPL6, PLEKHG1, ALDH5A1, KIF26A, TES, AMMECR1L, SERPINA3, LINGO1, EFNB3, CMIP, FGFR3, FOXO1, C1orf198, PATZ1, PTPN22, TOB2, GPAT4, SAV1, CEP152, ZNF367, DGKA, TPX2, CRYAB, RGL1, ZNF185, MAPK8, DCLK1, CHP1, C17orf107, LRRC34, ENPP2, PCDHB9, SIGMAR1, HUNK, MACROH2A2, LUM, CCN4, RFTN2, UQCRC1, EFHD1, TOP2A, NIM1K, SSR3, HBA2, EGLN3, HOXA10, HTR2A, HTRA2, SMYD5, TSPYL5, ADSS1, AFAP1L1, SMAD3, NTRK3, TIGD1, SERINC2, PANX2, IFI16, MPI, NGF, MSI2, PPP1R3E, RAD51D, GIPR, IGSF8, VSIG2, NRP1, MT1G, TIMP3, PAAF1, B3GALNT1, LRRC8B, BRCA2, RTL5, THY1, ADAMTS6, GRB10, IVNS1ABP, CNIH1, SYNGR1, PCSK1, SLC43A3, COQ10B, COL26A1, GHR, FKBP5, ZNF519, CCPG1, C3, CYP4F12, ING2, ANKH, RIMS1, ANXA6, WIPI1, NIPAL3, GID8, PLA2G4A, TM4SF1, ABLIM3, CD63, CDC42EP3, MINDY4, PAMR1, ELOVL1, PRSS23, APOL1, SFXN5, TBCB, TAF13, UST, CCDC32, RIPK4, RNF128, DGKD, PLAC9, GTF2IRD2B, COL12A1, CES2, SEL1L, PRR3, RUNX3, IRGQ, PON2, RTN4, KCND3, THBS1, NR2F1, ZNF594, CEP68, LMO3, C1RL, ATP6V0E1, CAMK2A, NRIP3, SLC7A8, POPDC3, SCX, TMEM151A, ZFTA, SDK2, KATNAL1, TRO, IPO5, MPPED1, CLSTN2, S100A10, RPS6KA2, PCDHB14, AGTR1, YJEFN3, PSD3, LRRFIP1, HS3ST1, NLGN4X, PRKACB, PLP2, HNMT, CLU, RHOBTB3, MSN, PLEKHA7, AOC3, BEND5, KLF15, CDC42EP2, PARP2, SOX11, PPL, PTGER1, CACNA1E, DLGAP3, ASIC1, RUNX1T1, GASK1A, SELENOS, NPR3, DIPK1B, MACO1, TACC1, CYP27A1, NPTN, TOR1AIP2, SMOC1, BHLHE22, HMGCR, ROR2, BUB1, FZD1, CFHR3, HR, MTCH2, ADAMTS13, SLC14A1, PC, FAM114A1, SINHCAF, BIRC5, KLHL2, SLC14A2, ITGB5, PCBP1, OTUD7A, SEMA3D, GSE1, KCNK1, INMT, ABR, SLC22A11, PIK3R1, TPP1, MYH14, FBXO24, CACNA1C, WNT10B, ZPR1, PCSK9, DAW1, CALM3, ABCA9, TP53, IARS1, MALT1, MCM4, PRKCH, BAIAP2L1, CENPV, GTSE1, PLAUR, ZMIZ1, DNAH5, SEC11C, TTL, FAM171A2, NOTCH3, PLBD2, PCDHB5, ABRACL, FBXW11, CXCL14, TFAP4, ZDHHC2, HOXC10, KCND1, PDZD2, SLC9B2, SLC9D1, MLLT6, TTLL7, IFIH1, FOXRED2, CES3, TIAM2, SATB1, IRS2, EPYC, ZFP64, LSM1, CEP55, ENHO, MOCS1, PEG10, C1S, ISLR2, DPY19L2, ELMO1, TMEM117, SIRAL2, EPAS1, FBXL7, PI4KB, TMEM43, EML3, EPS8, ERICH3, NUSAP1, ARL4A, IFITM1, BUB3, HIP1R, SMOC2, TRIM52, SLCO2B1, RDH11, PLK3, CHIC2, RSPO3, RHNO1, LAYN, BAG2, SCPEP1, IRS1, TMPO, LIPC, TRIM4, AKT3, TLR3, DYNC1I1, UNC5C, LIF, DNER, MT1F, GRIA2, LYPD3, FER1L5, PCBD2, PRLR, PARD6G, CHRDL2, CFAP221, FERMT2, RELL2, ST3GAL1, WNT9A, SRGAP1, PLCD4, PRDM11, ANXA8, RELL1, MRAP2, CNIH4, DBNDD1, PKP1, IP6K2, CDA, FZD4, CDKN3, ASIP, ISG20, ARHGEF17, SCUBE1, BCAR3, MAFK, RERG, MGP, MXD4, HES6, LMAN1, STK32A, ZNF853, MPZL3, TMEM201, ZNF516, EPHB4, TCTA, RORC, XKR5, EVA1A, CHI3L1, RAI14, MINDY1, DIRAS3, PLXND1, LAMTOR2, PHKG2, TNFSF11, SPATA6, TGFBR3, FGF13, SNX18, RIPK3, PPP1R14C, DKK1, MFAP2, DTL, CYP1B1, MOXD1, SLC41A2, LDHA, RCAN2, ADAMTS14, PRPSAP1, CDS1, C1GALT1, COBL, WIPF3, SORT1, MDGA1, GRIK2, ABI3BP, SLC7A1, INPP4B, TMEM45A, SARAF, TXNIP, ITPR3, FAM86B1, HTRA4, MICAL2, GAN, FXYD1, DGKI, APOL6, SF3A1, CHST3, CD151, BHLHE41, RAB38, LYPD5, PREX2, PDLIM7, SLC6A9, COL15A1, GRAMD2B, PJA1, TRIOBP, PNRC1, CDHR4, MKI67, SQOR, FNBP1, TESK2, MIF, STK24, AGPAT4, CLVS2, CCDC120, DESI2, CBLB, SYT4, DNAJC6, RPGR, GGH, CDC20, AP2A2, FSTL1, LSAMP, ERGIC3, ANKRD44, SCN4A, GFPT2, SULT1C4, IGSF3, KLF3, TSPOAP1, FGF2, ITM2A, ID2, TAGLN2, CYP27B1, DMBT1, MYO5B, CKB, MAMLD1, NUDT15, NMNAT3, ITPRID2, UBAC2, TRAFD1, CHMP7, RNF212, EEPD1, KITLG, SLC4A11, TMEM63C, LRRTM2, PCDHB4, RNF40, PSD4, AVIL, SMIM5, ASAP2, GPR135, VSIG4, PXYLP1, ENDOV, ATP6V0A4, HOXA1, PMP22, THRA, SLITRK4, CCDC87, VPS13A, GPSM2, SPTLC3, SLC16A9, PLAAT3, C1QC, CARD6, THBS4, RARB, KIFC3, STPG3, KNDC1, ZNF70, CEBPG, PIEZO2, KCNS1, MYLK, EML1, TMEM26, P2RY6, FOXC1, MFHAS1, DDIT4, FUCA1, NRG2, CSMD1, SCN2B, GALNT15, ZNF843, NOCT, DNPEP, UNKL, SLC40A1, TMC7, SYBU, FNDC3B, SCUBE2, SPATA9, SNX1, SLC24A1, CDC45, BATF2, FAM234B, EPHX2, YKT6, TM6SF1, ADHFE1, POLR2B, ADPRHL1, N4BP3, POMT2, ARSB, EFNB1, HYAL1, PPP3CA, PLXNA2, FGD6, WNK4, FST, BOK, TMEM98, GIMAP2, ERVMER34-1, CMTM5, SPSB1, ADM2, MEX3A, ACSL5, OGN, TNS3, DMKN, CDK5, MGAT4A, ADAMTS2, OPTC, KCNA2, PTPRU, CYP4X1, TLCD2
